Paper: PMC8043654
Source: Rummagene, which extracts columns of genes from supplementary tables. Genes are given as human symbols even where the study used another organism, and not in the table's order.

Column: mmc2.xlsx-Sheet1-Surface_marker
Caption: 189 surface antibody phenotypes to be resolved at a single-cell level together with GEX (**Table S5**)  Table S5. CITE-seq panel, related to Figure 2189 markers used for CITE-seq. Listed are the surface markers, corresponding gene names, and associated sequences
Genes (139): ICOS IL21R CLEC4C TNFSF9 CD81 HLA-F CD47 SDC1 NCR1 CD22 FCRL5 THY1 TNFRSF18 CD33 TNFSF13B CXCR4 CD36 CD226 ITGA6 CD44 IL2RB TIGIT PECAM1 CD69 XCR1 CCR5 BTLA B3GAT1 TNFSF11 FCGR1A SIGLEC7 TNFRSF13C NRP1 CR1 ITGB2 ITGA2B DPP4 CR2 CDH1 KLRK1 NCR2 CD5 PROM1 ICAM1 TLR9 CD70 CD83 NCAM1 LAMP1 FUT4 KIT CD82 CD80 KLRG1 ICOSLG TNFRSF4 SELL OLR1 IL3RA CD34 CD207 CD96 TNFRSF13B KLRB1 CD163 FASLG CLEC12A CD28 MSR1 CLEC9A IL7R MRC1 THBD TNFRSF8 CD4 CDH5 FCRL4 NLRP2 CD274 ITGAE IL4R CX3CR1 C5AR1 CTLA4 CD40 TNFSF14 EGFR FAS NCR3 CD244 TNFRSF14 CD19 SIGLEC1 CD101 CD27 PDCD1LG2 CD7 TNFRSF9 ENTPD1 MCAM VTCN1 CD14 PVR CD8A PTPRC LAIR1 PTGDR2 LAG3 NT5E SLAMF7 VCAM1 TNFRSF17 ITGB1 SELP GGT1 CD38 CCR3 CD24 CD209 TNFSF4 CD58 CXCR5 KDR MME TNFRSF25 SLAMF1 CCR4 TFRC CCR6 NECTIN2 CEACAM8 CD52 CD2 HAVCR2 KLRD1 FCER2 PDCD1 CRLF2 CD40LG

Column: mmc2.xlsx-Sheet1-Gene_1
Genes (171): CCR6 LAIR1 ITGA6 KIT NECTIN2 ENTPD1 CD1D THY1 TNFRSF13C ICOS PVR XCR1 FCGR1A CD36 KLRG1 TNFSF9 FASLG KLRK1 OLR1 TNFRSF25 CD96 CD1C SLAMF1 CD209 CD207 DPP4 CCR8 CXCR4 CCR4 CD19 CD24 PODXL IL7R HLA-DRA CD81 FUT4 NCR3 SELP ITGA2 CDH1 ICAM1 BTLA NT5E TNFRSF18 MME TNFSF4 KIR2DL5A PROM1 PDGFRB CR2 EGFR PTPRC ITGB7 CD244 NCOR2 IL4R CD33 LAMP1 LILRB1 NCR1 MCAM ICOSLG NCAM1 TNFRSF14 CD52 ITGB2 TNFSF13B LGALS3 LAG3 FCER1A KIR2DL2 CD34 PTGDR2 SELL CD3E CCR3 CD1A PDPN CD163 KIR2DL1 FCGR2A TFRC HAVCR2 IL21R NCR2 CD38 HLA-F CD83 CD69 THBD SLC3A2 CD47 FCER2 CDH5 TNFSF14 GGT1 CLEC12A MS4A1 CD82 KDR CXCR5 CD70 CCR5 ITGAL IL2RA CD28 EPCAM LRRC32 TNFRSF13B CD22 SIGLEC1 TLR9 CRLF2 IL2RB CD79B KIR3DL1 ITGAM SLAMF7 CEACAM1 PDCD1LG2 CD44 CD101 MRC1 CD2 CD226 KLRD1 ITGAE SIGLEC7 CD14 PECAM1 CLEC4C B3GAT1 TNFRSF8 C5AR1 CD4 IL3RA PDCD1 VTCN1 NRP1 CR1 CD7 CX3CR1 FCGR3A CD58 KLRB1 TNFSF11 CTLA4 ITGA4 ITGA2B TNFRSF4 CD27 FCRL4 CLEC9A GYPA FAS B2M CD8A CD274 VCAM1 CD80 CD5 MSR1 TIGIT CEACAM8 CD40 FCRL5 CD40LG ITGB1 NLRP2 TNFRSF17 TNFRSF9

Column: mmc3.xlsx-NaïveCD8-Unnamed_0
Caption: decreased among myeloid cells by scRNA-seq (Figure S3A). We additionally evaluated differentially expressed genes (**Table S6**)  Table S6. Differentially expressed genes, related to Figures 3, 4, and 5Differential expression markers between MIS-C and C.HD, in clusters corresponding to broad immune cell subsets. (see STAR Methods). Markers gated on abs(logFC) > 0.05 and p.adj < 0.05
Genes (37): TXNIP CTSW TOB1 PDCD4 S100A4 FKBP5 RPS26 TSC22D3 BIRC3 MT-CO1 BCL2 LIMD2 ISG20 CD69 S100A11 LY6E BTG1 ACTB PFN1 IRF1 ACTG1 DDIT4 GIMAP7 IFITM2 VSIR RGCC ZFP36L1 BIN2 MYL12A CCND3 HSPB1 FTH1 KLF2 HCST RPS4Y1 SMDT1 TMSB10

Column: mmc3.xlsx-MemoryCD8-Unnamed_0
Genes (68): VSIR UCP2 EZR GABARAPL1 RELB HCST SH2D2A ANXA6 KLRD1 CCL4 DUSP4 IL32 GZMA CD320 TXNIP TRAF3IP3 OASL BIRC3 HOPX SLA2 TGFB1 FKBP5 ACAP1 ACTB TOB1 PFN1 FAM177A1 EML4 S100A6 CCND3 S100A4 TMSB10 CXCR3 MYL12A FTH1 CREM NR3C1 CLIC1 TSC22D3 DDIT4 PRDM1 SELL HSPB1 KLF2 NOSIP CD52 BIN2 PRF1 ARID5A IFITM2 PDCD4 LY6E LMNA LDHA PPP1R14B SLC7A5 RAC2 PIK3R1 MT-CO1 FYN SRSF2 GNLY SRGN RGCC TSPYL2 CCSER2 CDC25B RPS26

Column: mmc3.xlsx-NKcell-Unnamed_0
Genes (178): CFL1 SARAF SH2D2A MT-ND4 FCRL6 CD3D SLC7A5 GSTP1 RNF213 TXNIP MGAT1 MAP2K3 RPS26 DNAJB6 NFKB2 PRF1 ZFP36 PRDM1 CD3E PTMA IL32 ZFP36L2 MT2A OASL IL21R ACTB LY6E PGK1 ITGB1 TSPYL2 JUND EIF3B SH3BP5 FCMR IFIT2 MT-CO1 CDC25B CCND3 SAMHD1 GNG2 GZMA RARA PMEPA1 SLA RAC2 CMIP PPP1R16B BIRC2 TNFRSF4 BIN2 NFKB1 LDHA RALGAPA1 DDIT4 REL RGCC SKAP1 RGS19 SH3BGRL3 PDCD4 JUNB LIMD2 RIPOR2 FASLG LMNA CREM TSC22D3 CD99 KDM6B SKIL TMSB10 FGR TLN1 TSPO HGSNAT KRT81 KLF2 SPOCK2 FKBP5 SYTL3 SLC3A2 KIR2DL4 HOPX STAT4 ITGB7 PTGER2 CORO1A BACH2 TRAF3IP3 CD2 SKI TBX21 CCSER2 NR3C1 MYL12A CD52 CLIC1 PTPN6 MT-ATP6 ANXA2 DUSP2 RASGRP2 EIF4EBP1 ATP5F1E CISD3 NDUFS5 ABLIM1 PFN1 GZMH PIK3R1 HLA-DPA1 RAMP1 CCND2 AUTS2 PABPC1 SQSTM1 ADD3 TGFB1 CD320 PSME2 MYO1G SELL TNFRSF1B EML4 SH2D1B RASSF5 ARHGAP9 GPX4 ARID5A DUSP10 ACAP1 CD82 ANXA6 KRT86 HLA-DRB1 KLRD1 AKNA TNIP1 HLA-DRB5 YPEL5 TPST2 FERMT3 SERPINB1 TNFRSF18 SYAP1 FYB1 PTGDR TBC1D10C STING1 SERF2 TNFAIP3 PLEKHA2 PDLIM2 SRSF2 GABARAPL1 UCP2 VSIR FCGR3A HLA-DPB1 CD8A MYOM2 IFITM1 EMD SLA2 FTH1 CHD1 SLC16A3 IRF1 FCER1G AREG NINJ1 S100A4 HCST AGTRAP N4BP3 CXCR3 FAM177A1 RELB

Column: mmc3.xlsx-NaiveCD4-Unnamed_0
Genes (55): TOB1 ISG20 CCR7 CCND3 FKBP5 ACTB GIMAP7 PDCD4 NOG DUSP1 FAM177A1 ADGRE5 RPS26 SMDT1 FTH1 ZFP36L1 ARID5A CD69 OCIAD2 MT-CO1 RGCC RELB KLF6 CLDN5 ACAP1 ACTG1 MYL12A ARID5B MAGED2 TSC22D3 TNFSF8 BIN2 TXNIP LIMD2 CFL1 PFN1 BTG1 S100A4 RPS4Y1 TMSB10 HCST S100A11 BCL2 BIRC3 DNAJB1 RCSD1 JUN ANAPC16 SAMHD1 MT-ATP6 IRF1 VSIR KLF2 ZFP36L2 TAGAP

Column: mmc3.xlsx-MemoryCD4-Unnamed_0
Genes (35): CD69 PDCD4 HCST MYL12A VSIR JUNB CCR7 FKBP5 CCND3 FTH1 TSC22D3 ARID5A GABARAPL1 ACTB CDKN1A CREM RCSD1 BIN2 LMNA SRGN RAC2 S100A11 EML4 TXNIP KLF2 TOB1 DUSP1 NR3C1 HSPB1 ZFP36L2 MT-CO1 FAM177A1 RPS26 TGFB1 BTG1

Column: mmc3.xlsx-Treg-Unnamed_0
Genes (32): RHBDD2 FTH1 NOSIP VSIR PFN1 PDCD4 CD27 SIRPG CREM CCND3 LAG3 S100A4 ARID5A CCR7 FKBP5 NR3C1 NKG7 TSC22D3 MT-CO1 IL32 SESN3 RAC2 ITGB2 SARAF BIRC3 UCP2 FAM177A1 BIN2 ISG20 CLIC1 TXNIP HCST

Column: mmc3.xlsx-NaiveB-Unnamed_0
Genes (107): SNX9 IFITM1 ANAPC16 CDKN1A FCMR SLC3A2 RFTN1 TP53INP1 NR4A1 COX4I1 CAMK2D CYSTM1 MYO7B DUSP1 NFKBID NIBAN3 LAMTOR4 PTPN6 TRAF4 ARID5A IKZF1 COL9A3 CD82 TMSB10 FTH1 SESN3 CREM SRGN LRRFIP1 CYBA KRAS EMP3 RPS26 CHLSN KLF2 NCF1 TSTD1 RNASE6 LSP1 MYADM NFKB2 CD44 PCDH9 ATP6V0D1 CCR7 ITM2C LHPP STAG3 BTG1 LY86 TXNIP MYC EZR TCL1A CD52 IRF8 ID3 ZBTB16 LY6E RALGPS2 ZFP36L2 CD83 IFITM2 FCGR2B RELB CIB1 FCRLA HSPB1 FKBP5 SKIL SMDT1 TMEM123 DNAJB1 KDM4B GLO1 CALHM6 LMNA RHOB LPXN NEIL1 SQSTM1 TGFB1 TRABD LIMS2 IDS TSC22D3 SESN1 CD24 PBXIP1 RASGEF1B ACP5 VPREB3 CCND3 RAC2 ZNF318 SYNGR2 DDIT4 KDM6B PLPP5 GAB1 PPP1R14A NR4A2 TAGLN2 VIM SPOCK2 TLE1 CMSS1

Column: mmc3.xlsx-MemoryB-Unnamed_0
Genes (116): ARID5A CD82 SESN1 IFITM2 TRABD RALGPS2 NINJ1 IDS MYADM FCGR2B RNASE6 FKBP5 NEIL1 RELB CD58 NCF1 PLAC8 CD83 RIPOR2 CDKN1A DDIT4 SLC16A3 TRAF4 CMTM6 BANK1 FCRL1 TXNIP PELI1 LMNA NFKB1 CCR7 S100A11 WARS1 NIBAN3 KLF2 CXCR4 ADGRE5 ZNF318 REL SP100 GLO1 MT-ND3 ZFP36L2 TMSB10 ANAPC16 NFKBIA SELL SRGN LY6E CHLSN LPXN SQSTM1 PIM3 AFF3 EMP3 RHOG DNAJB1 NFKBID MBP YBX3 DUSP4 CALHM6 MT-CO1 FCMR TNFRSF18 RAC2 TCL1A MT-ND1 PLPP5 TGFB1 CEMIP2 NR4A3 TLE1 CD52 KDM6B VPREB3 CCND3 HSPB1 RPS26 ISG20 SLC3A2 LRRFIP1 VIM IRF8 PRDX1 SEMA7A TSTD1 ID3 TSC22D3 CIB1 FTH1 MT-ND4L CAMK2D FCRLA SKIL STAG3 ACP5 RFTN1 SESN3 HLA-DOB MT-ATP6 BTG1 JUNB KRAS EZR SYNGR2 MT-ND4 DUSP1 IFITM1 CREM COL9A3 NFKB2 NR4A1 RHOB CD70 SMDT1

Column: mmc3.xlsx-Monocytes-Unnamed_0
Genes (192): IFITM3 EIF1 VSIG4 CTSL CTSD NDUFA1 S100A4 ZMIZ1 MARCKSL1 CD83 CXCL8 SELL RIPOR2 RBP7 IER3 SGK1 MFGE8 EHD1 SRGN S100A6 ZFP36L1 ATP2B1 UBALD2 TIMP1 PLBD1 S100P STK38L KLF9 PLAUR DSE AQP9 S100A8 CCL7 SPHK1 PAG1 MT-ATP6 EREG TMEM176B VAMP5 DUSP6 NCF1 TSPO SEMA6B CCL3L1 NFKBIZ CXCL3 TNIP1 RNASE2 EMP3 PPP1R15A TGFBI MT-ND4 BLVRB HLA-DPA1 ATF5 ADAMTS2 ZFP36L2 HLA-DRB1 AREG TRAF1 ATP5MK KDM6B SOD2 HMGA1 SLC39A8 CCL4 S100A9 IRS2 MYL12A SKIL H2AJ DDIT4 WARS1 IL6 TREM1 C1QA BCL2A1 SLC43A2 LMNA SNRNP25 PGD ICAM1 CXCL1 KYNU SERPINB9 INSIG1 LIMS1 IL1RN CCL2 FTH1 IL1R2 TMEM176A HLA-DRA BID S100A12 HSPA5 CXCL16 MNDA ENG TNFAIP6 OLR1 TXNIP GCA NUDT16 CCL3 ARHGDIB RELB NKG7 OSM FABP5 FYB1 IL1B HLA-DPB1 NFKB2 CD74 GLRX PHC2 ARHGAP18 SMAP2 CTNNB1 CD44 CCL4L2 ATF3 FKBP5 IFITM2 CXCL2 PNP JDP2 CLEC5A RUNX3 RAPGEF1 NFKB1 ANAPC16 VMO1 WTAP TSC22D3 C1orf162 G0S2 ALOX5AP MT-CO3 HLA-DQA1 NDUFA3 PPIF ANXA5 CCL20 CD9 SLC7A11 MS4A7 LGALS2 PYCARD COXFA4L3 HBEGF AGTRAP ITGAX BZW1 BTG1 PDE4DIP VSIR BTG2 FOLR3 DUSP2 ATP5ME TALDO1 HMGB2 NINJ1 VAMP8 RETN PHLDA1 DNAAF1 RGCC RALA TXNRD1 CYP1B1 MSC GLUL SNX9 PID1 HLA-DRB5 ARL4C PTGS2 HSPB1 CD163 PFKFB3 PLIN2 HIF1A SAP30 IL1A CD300E MARCKS EIF1B MS4A6A HLA-DQA2

Column: mmc3.xlsx-Neutrophils-Unnamed_0
Genes (513): TRPS1 RNASET2 ALPL NPC2 TIMP1 HMOX1 ACTB MYO1G TNF RAC2 CCL4L2 B2M TOB1 TUBA4A TNFAIP6 BIN2 RPL7 JPT1 USP10 GADD45A CDC123 THBS1 RPS16 CCL20 IL1R2 EMP3 HIF1A ZDHHC19 DYSF MAP3K8 FOSB HLA-DRA EMD TXN S100A8 GPX4 R3HDM4 ARPC1B RPS6 SNX10 PGLYRP1 LILRB3 EEF2 ALOX5AP CTNNB1 ANAPC16 UBA52 SIVA1 HP OLAH ZEB2 NR4A1 APMAP HLA-B CCL7 CFD PLEC IFITM2 CAP1 NCF4 MAFB MMP9 NDUFB3 PPIA CD163 FKBP8 LRRK2 CAPN2 FOS COXFA4L3 AREG RPL18 SMCHD1 HNMT MARCKS VCAN CORO1A HSP90B1 RPL8 EHD1 TRIM22 CALM2 H2BC12 RAB27A ARHGAP18 FCGR2A YBX1 SELL CD300E CALM1 LTB MYL6 OSTF1 RPL35A FOLR3 CXCL3 JUN ITGB1 IFITM1 LCP1 HMGA1 SLC2A6 RPL21 RPS24 RPS7 NDUFB1 ANPEP RAB7A G0S2 PFKFB3 PID1 FYB1 TMEM176B RPL18A CYSTM1 MYL12A TRAF1 HLA-DRB5 ATF3 PPIF NLRP3 RPL36 CKLF ARL6IP5 S100P FCGR3A RAPGEF1 FPR1 ID2 RGS10 RPL19 RPL9 RPL5 HLA-DQB1 BACH1 MGAM HSPA1A TSPO CSF1R RPS4X PFDN5 LMNA MSRB1 NFE2 BZW1 RAB31 CD86 CDA RPL6 STK17B LITAF RPL35 S100A4 SNX3 ARHGDIB PDE4B ARHGAP9 RPS15 EREG HSPA5 RPL31 PHC2 GABARAPL1 NRIP1 GMFG ANXA2 GNA15 RBM3 CLEC5A SYNE1 GLRX SNX9 RPL13A ENG MT2A STOM RPL41 LST1 NOP10 EPB41L3 IER3 LRPAP1 CYBB FXYD5 PTGS2 RPL4 PHLDA2 CIRBP MARCKSL1 REL PDIA3 RPL14 CST7 EIF1B ATF5 EMB DUSP6 CHMP4B LYZ RPS25 PDE4DIP CD99 IFITM3 SERPINB2 RPL13 HINT1 ANXA5 SLC39A8 HLA-A CSF3R TMEM91 TGFBI PIP4P2 RPL29 FLOT2 CD83 FKBP1A INSIG1 MAP1LC3B LRP10 ARLN RPS12 BID PLAUR G6PD ATP1B3 SMAP2 S100A10 FTH1 TNFAIP2 CXCR2 ARPC5 C12orf57 LRP1 STK17A RPL24 EIF3L PGD NFKBIZ EHD4 AHNAK GSTP1 CCL3 LILRA5 ANXA1 IL1B RPS19 ANP32A CCL4 MCEMP1 RNF149 IL1A RPL10 H3-3A PTX3 EEF1B2 SLC43A2 S100A12 COX4I1 SSR4 BTG2 IGSF6 SLC25A37 SELPLG PKM ATP6V1F SLC25A3 ITGA5 TXNIP FCER1G VSIR PADI2 ANXA3 ATP5F1E RPL7A CYP1B1 CD63 PTMA KYNU EIF3F OAZ1 FAU RPS15A PIM3 HLA-DPB1 RPS26 GYG1 RPL10A HLA-DPA1 RIPOR2 SFPQ CXCL1 RPS2 BCL6 SORL1 RAP1A SPTLC2 RPL3 NR4A2 IRS2 EIF4E TMEM176A FKBP5 CCNDBP1 CEP170 HBEGF MNDA ZNF706 NAIP PTPRC LAMTOR4 ITGAM CD44 CXCL2 RPL32 TPT1 RPL22 NACA RPSA PSMB9 TSTD1 PPP1R15A LIMS1 NUDT16 IRAK2 TAGLN2 PREX1 RPL11 ENTPD1 SPHK1 RPLP1 PYGL RPLP0 SNRNP25 FABP5 SGK1 CLEC7A TNFAIP8 PLEK ITM2B S100A9 BASP1 GCA CALR GSTO1 IL6 LGALS2 CCL2 RPS3A RTN3 CYBA RGL4 IRAK3 FCN1 ZBED11 HRH2 ARL4C EEF1D CA4 MS4A7 NDUFA1 EIF1 CIB1 RPS13 LY6E RBKS HAVCR2 FBP1 IFNGR2 ABTB1 CEACAM4 JARID2 TNIP1 DMXL2 HLA-DMA SKIL RPL12 CLEC4E CFLAR RNF167 CD68 VNN1 SOCS3 ZFP36L1 AP1S2 SAT2 NCF1 TPM4 OLR1 IL18R1 RHOG RPL23A S1PR4 IL1RN RPS27A UBALD2 MTSS1 NBPF19 TRAPPC1 PHACTR1 CCL3L1 CTSL LRG1 BTF3 ICAM1 LY96 ATP6V0E1 CPPED1 ARG1 CARD16 PLIN2 NFKB1 DUSP2 OSM CREB5 IL17RA PGS1 RGCC ZNF385A S100A11 RACK1 DNAAF1 SLC25A6 PABPC1 CXCL8 RNH1 CMTM2 ACTN1 VIM EEF1A1 MX2 P4HB HLA-DRB1 CPVL CD74 EVI2B MSC PNP FUS AGTRAP SERPINB9 SKAP2 HNRNPM TALDO1 RPS3 RPL26 PHLDA1 PSAP NUDT5 SRPK1 HCLS1 ATP2B1 WTAP HNRNPA1 RPLP2 VNN2 PRR13 CXCL16 RUNX3 TSEN34 RFX2 HMGB2 SDF2L1 LGALS3 C1orf162 TMEM154 ATP6V0C RELB TREM1 DSE YPEL3 MAPK14 CDKN1A CR1 RPL30 GPR183 RPS23 MEGF9 PAG1 GABARAPL2 NXT1 CD177 NMI ETV6 BHLHE40 USP12 CRTAP H2AC6 RPS18 ATP13A3 EIF3H ADSS2 PIK3R5 RPL15 PADI4 RPS8 NIBAN1 FLNA BLOC1S1 CEBPB RPS14 RPL34 NINJ1 RPS27 MMP25 RPS5 IFI16 DDX5 RPS28 SEMA6B FCGR3B ZMIZ1 TSC22D3

Column: mmc3.xlsx-cDCs-Unnamed_0
Genes (214): C1orf162 PDE4B CCL22 PLEK GMFG TIMP1 SERPINA1 TNFAIP8 SMOX OLR1 S100A9 ASGR1 EIF4EBP1 TSC22D3 ATF5 CALR ATP5MK FKBP5 RAPGEF1 RHOF ITGB2 STX10 IFI16 CD83 CTSS VSIG4 HLA-DRB5 GPAT3 ATP1B3 C1QA SQSTM1 TNFSF13B LTA4H EIF1 PIM3 JARID2 RAB13 ARHGDIB CALM2 TXNIP ZFP36L2 CST7 TOP1 PSMB8 PER1 PLAUR REL S100A8 KLF9 CD74 NFKB2 ALCAM CD58 MS4A7 PSMB10 LPXN SLC11A1 ANAPC16 DSE FGL2 PID1 DAPP1 BZW1 HMGB2 NQO2 HCLS1 IL4I1 FYB1 SRGN FOS PTPN6 PHC2 HLA-DPA1 DDAH2 PABPC1 PLIN2 NFKB1 CMTM6 GPR157 CALHM6 VAMP8 TBXAS1 LMNA PPDPF AHNAK HLA-DRB1 NKG7 IRF8 TFPI SLC7A11 VMO1 CRLF2 PPIF SFPQ PSMB9 ZMIZ1 RIPOR2 AREG CD300A CFD PGD SDC2 S100A4 CREM PNP G0S2 CXCL8 SMDT1 CD14 C1QB BID SLC25A37 RNASE2 MAP3K8 TCTN3 RHOB BLVRB S100A12 RNASE1 SMAP2 PHLDA1 SLC16A3 COXFA4L3 CCR7 ETS2 AGTRAP EMP3 RUNX3 VAMP5 CD163 TRAF1 RELB IL1R2 CLEC4E ELOVL1 GLUL RCSD1 BAIAP2 HLA-DRA BIRC3 ETV3 KDM6B ATP2B1 CTNNB1 KCTD12 CTSD CTSB VSIR INSIG1 CD44 CSF2RA IL7R PYCARD SNX10 COX5B PLBD1 CCND3 TSPO CD86 VCAN ANP32A CIB1 PDE4DIP TLN1 HLA-DMA H2AJ EZR CXCL16 TXNRD1 MNDA ICAM1 YWHAZ MS4A6A NR4A3 SYNGR2 CIAO2A DUSP4 GCA FLT3 GSTK1 SELL SKIL PKIB DPYD LGMN CCND2 IFITM3 TKT GNA15 PDE4A HLA-DPB1 STK17B ADAM8 ARL4C RAMP1 NCF1 HAVCR2 SERPINB9 SNX9 HLA-DQA2 FABP5 IGSF6 SIPA1L1 FTH1 DDIT4 IFITM2 MARCKSL1 GLRX S100A6 STK38L APBB1IP MAFB RALA CALCRL

Column: mmc3.xlsx-pDCs-Unnamed_0
Genes (57): PLBD1 AZU1 TCF4 MPO C12orf75 MYO1F GLUL LAT2 CLIC3 PRSS57 COTL1 CDA UBE2C GZMB RPL39 IFITM3 NFE2 FHL3 H2AJ TRAF4 PLIN2 RNF24 ITM2C FCHSD2 EREG RETN LY86 RPS21 PER1 SOCS1 HMGB2 CEBPD SEC61B PYGL CSTA HOXA7 TESC RPL8 AREG TSC22D3 MPST ANXA1 GLIPR2 GAPDH XK IL1R2 ZNF385A LCP2 SLC68A1 PPP1R14B ARL2 SLC25A37 CSF3R SERPINF1 SRGAP2 LGALS9 SPINK2
